Paper: PMC6082555 (part 1 of 2)
Gene lists read by software from the paper's tables and supplementary files (Rummagene). Names were converted to human gene symbols, whatever the organism studied; row order is not kept.

Column: pone.0201813.s003.xls-DEG896_common_1693TNBC_2399ERpo-ensID
Caption: 10 down-regulated genes: MYOC, SLC22A12, LEP, PLIN4, PLIN1, GLYAT, GPD1, ADIPOQ, HBB and CIDEC (**S3 Table**)  DEGs commonly identified in TNBC and ER+HER2-BC.This file is a tab-delimited text file and contains 896 DEGs with FDR <0.05 and |logFC| > 1.5.(XLS)  Click here for additional data file
Genes (885): SLC22A12, RHPN1, SORBS1, EBF1, TIGD3, OIP5, GNB3, PIK3R2, ABHD6, TIMP4, CAV1, B4GALNT3, SEMA6D, TGFBR3, NUSAP1, SEMA3D, GPRIN1, DSPP, KLK4, HCAR2, RGS5, CX3CL1, ARMH1, MMD, PI16, FABP4, MMRN1, CLPSL1, FRMD1, ATAD3C, MROH6, UBE2C, CBX2, OR6V1, OGN, C21orf58, PLAAT5, LRFN5, CALHM5, LIME1, NEK2, KRTAP5-2, FHL5, SYN2, MLXIPL, SOX17, SAXO5, ABCC9, GPX3, ANGPT1, TROAP, ASPA, PLAC9, HSH2D, SULT1A3, MYOG, PAQR6, ECRG4, CLDN5, DLC1, SKA1, TLX1, RPP21, MYBL2, PAMR1, AVPR2, CACNA1E, ISG15, GLDN, ABCD2, SCTR, FHL1, H2AX, HLF, ANGPT4, CKAP2L, SVEP1, ADH1B, SLC14A2, AIFM3, NGFR, CPT1B, CNR1, CCNB2, AQP1, STAC3, CLMP, YJEFN3, LHFPL6, KIF11, CLPS, LDHD, ALDH1A2, DNAH14, SHCBP1, MTARC1, CIDEC, GNG11, FMOD, AMZ1, EDNRB, ASPNAT, CDCA2, IGFBP6, CENPW, CCER2, LPL, H1-6, CDC20, TIMP3, CXCL10, TEDC2, SMIM23, GLP2R, KCNA1, GPR132, TONSL, LHFPL5, CHST7, ALAS2, GPC2, EFNA3, KCNE1, COL24A1, EPB42, CAVIN2, GFUS, PRR11, LRRCC1, PTGER4, LRRN4CL, DOCK11, PLPPR4, RAD54L, CD34, PDE3B, NCAPH, CAV2, FOXD4L1, PRSS37, ADGRD1, TEKT5, F8, MAMDC2, JPT1, FGF1, RRM2, HBB, GIMAP6, CFAP144, TP63, TRHDE, PPP1R27, TNS1, DNASE1L3, PLK1, KCNIP2, VEGFD, TLX2, OR2B2, AHNAK, NPIPB15, RXRG, PATE3, CCNE2, RFPL3, HBA1, TMEM145, CCDC154, P2RY12, ASF1B, TPPP, GPR19, KLF9, TNMD, KRTAP5-1, PACSIN1, TMEM89, G0S2, ASIC3, CADM2, KIF20B, VWF, ANKRD36B, H3C12, SLC7A3, SAPCD2, CIP2A, CD209, TTK, DHDH, PRAC2, TGFBR2, PPP1R14B, DDR2, ABCG2, ASPM, TK1, GAD1, STEAP4, CASQ2, CDH13, ADCK5, TRIP13, SCN4B, AGR3, PTPRQ, CACNA2D1, ARTN, DBNDD1, ORC6, H2BC12, DLGAP5, SLC35G5, HJURP, RNF113B, POLE2, SALL4, HPSE2, SUMO4, UBE2S, FBXO43, RNASE7, GINS1, H4C8, ADAMTS1, FGL2, PRC1, POLQ, IL22, PROKR1, SCN2B, CRIM1, SYNGR4, CPA1, MYRIP, AKR1C3, FAM149A, TCF24, STX11, TLCD2, CHTF18, PFKFB3, PCDH9, TSPAN7, HOXC11, GPR146, PCSK1N, DAND5, THSD7B, NPY2R, NME8, FOXH1, MND1, H2AC13, NMU, HMMR, GYG2, ANLN, PDZD2, BRIP1, POTEF, THRSP, IL1R1, MRGPRF, PBK, ATP2A1, H3C4, TNN, PITX1, COL6A6, ANGPTL1, GABRG1, TLN2, SPRY1, SEMA5A, STMN1, PGAP4, ADIPOQ, SLC11A1, SASS6, HEPACAM, H1-4, MEOX2, E2F2, SBK1, PIF1, CLEC18B, BUB1B, CATSPER3, MAN1A1, SH3D19, MAB21L1, MORN3, SHISA3, ITGA7, MAP1LC3C, APOLD1, EZH2, ACVRL1, PRRT4, CA4, ZCCHC24, SELP, HBA2, SLC4A1, IL33, TNNI3, ZIC4, CLSPN, SCN4A, COL17A1, RELN, PLPP3, THBS4, MUC5B, JAKMIP1, NMUR1, ITM2A, CXCL2, SPOCD1, TEDDM1, SGO1, TRPC6, ACADL, CACNA1B, ABCA6, NT5C1A, SLC16A12, PAFAH1B3, SYNPO, COL15A1, BOLL, ANTXR2, PCOLCE2, DYNLT2B, PSORS1C2, MEDAG, PREX2, CIDEA, KIFC2, STS, EGR1, LILRB5, CCNA2, SPX, CDH15, PDE2A, S1PR1, PRKAR2B, MYBL1, PLIN1, THBD, NDC80, GINS4, INHBA, ARHGAP20, SMIM10L2A, ABCB5, GPR137C, HAGHL, ITGB1BP2, CHRNA6, RUMY4, DPT, RUFY4, KLF15, CEP295NL, PATE2, HSPB7, MKI67, SPDYE2B, ADAMTS14, KIFC1, CDC6, H1-3, AKAP12, SAA1, GHR, GIMAP8, BRCA2, ANGPTL7, C14orf180, LVRN, EPDR1, CLDN19, CEP152, RMI2, MMRN2, DQX1, ANO6, CCDC3, FAM180B, TRDN, SIM2, SLC52A1, BMPER, DPP4, MGLL, TNXB, CSF3, ACVR1C, DLX4, EPAS1, MYLK2, NTMT2, C1QTNF9, MMP1, KNL1, DTL, SPACA4, CALML6, RTBDN, ATP1A2, SLC24A2, NWD2, HTR1D, KLB, FOSB, PTTG1, DEPDC1, WDR62, KCTD12, NPR1, E2F8, ABCA9, MELK, SBK3, TEF, FAM162B, DKK3, RHBG, CCDC78, TREX2, VSTM4, KIF14, TLR4, ENPP2, NR5A2, CENPU, TMEM37, SCARA5, PPFIA4, SPTBN1, DNASE1L2, EIF4E3, HAS3, CCDC150, ADGRF5, PRR35, PALMD, NKAIN4, GALNT15, COL14A1, ACACB, CCDC167, PYCR1, ULBP1, SGO2, KLHL33, RIPPLY3, GNG13, SIK2, LYVE1, MAPK15, COL10A1, EBF2, AMH, SLC2A4, ADGRL4, H2BC5, GTSE1, CCDC137, GATA1, DRC7, ALDH2, SULT4A1, PDGFD, IGSF10, GARIN1B, FFAR4, OPRD1, NUF2, PRRG3, CHL1, LRRC38, KREMEN2, AK5, PPARG, RAD51AP1, DEFB132, MIOX, EBF3, NLGN4X, TMEM190, ZNF124, GINS2, DDX39A, RETSAT, CBLN1, INMT, CDC25C, GPRC5D, LDB2, KY, ZNF695, H1-2, SH3BGRL2, ITIH5, ERG, SYNPO2, UBE2T, GPC3, EPO, PLSCR2, TMEM100, TRIM34, FAM110D, KNOP1, S100P, CDKN3, CKS2, CPED1, JAM2, CEP55, TSACC, SLCO1C1, DLGAP2, RHBDL1, NPIPB11, SCD, ABLIM3, MEOX1, GPAM, GLYAT, LRRC3B, SYNGR3, AARD, ANGPTL5, LRP1, RECQL4, BICDL1, C1QTNF7, CIT, ST6GALNAC3, PPP1R16B, CKMT2, ABCB1, KDR, PGM5, TMPRSS11A, TMEM270, PRR22, B3GALT1, ABI3BP, GAL3ST2, TNNT1, ANKRD22, SLC17A7, PYGL, COMP, GNAI1, XIRP1, XNDC1N, CST1, ECM2, FIMP1, KANK3, TACC3, KPNA7, HSPB6, SPATC1, TPX2, OR2B6, MAOA, CLDN9, IBSP, SOCS3, GPD1, LRTM3, CCDC85A, KIF2C, SPC25, KIF26B, PLXNA4, PIMREG, PCDHA9, VGLL3, TMTC1, NAT16, PKMYT1, CD300LG, LAMA2, DMP1, MMP11, PPP1R1A, CDO1, PERM1, KL, CDH5, SLC16A7, ERVV-1, CDKN2A, KIF18A, ANKRD36C, DCN, FLNC, LMO1, CELSR3, HHIPL2, RNF186, CHRDL1, CAPS, KRTAP5-9, HSPA12B, OXTR, ADCYAP1R1, SH2D5, TNFRSF18, STARD8, FAT4, KISS1, NR4A3, CDCA3, ROBO4, EHD2, ANO9, GSTM5, TSPAN16, KIF26A, CENPA, NT5DC4, PLPP4, ESPL1, H2BC26, TRIM46, RPA4, KCNJ8, MTFR2, PENK, ANGPTL2, AADACL3, MEX3A, SMC4, GRIN2D, NMNAT2, CCDC69, SEMA3G, FOLR2, MAST1, ZNF366, HELLS, SAMD5, DGAT2, BTNL9, CCDC166, ZNF714, TOP2A, SLIT3, ACER2, INSYN2B, AQP7, GIPC2, DIAPH3, R3HDML, NPIPB8, PARM1, TIE1, DOC2B, CENPE, UCN2, IRS1, GSN, NDN, CAMK2A, PELI2, LEP, H4C11, E2F1, PDK4, TENM3, CENPF, KIT, SLC4A4, ADRB2, IL11, ZWINT, PAQR4, CDK1, WDR97, RNFT2, RAD51, KIF20A, ADGRD2, FOXM1, SRPK3, PILRB, PPP2R2C, CLIC5, ATAD5, XRCC2, PALM, DNA2, VIT, GCNT4, SYNE3, APLNR, CDC45, MATN2, NICOL1, SAPCD1, SRPX, ABCA13, XPNPEP2, KLHL4, ATOH8, EVPL, TMEM132C, PDE7B, BGN, VSIR, LEPR, PLSCR4, LIFR, FOXE3, ACO1, SLC19A3, KIF23, TLCD1, FGF2, KLF4, MME, ADGRA2, ESM1, COL11A1, ADCY5, EME1, BHMT2, CAMK2N2, LRRN3, ADRA2A, NAALAD2, SYCP2, TMEM255A, MYH1, SACK1D, DEPDC1B, AVPR1A, ABCA8, FBN1, CCL11, KIF15, SMYD1, BUB1, ANKRD36, SAA2, CORO2B, MYOC, NGB, ALDH1L1, CCNP, CDCA8, PRSS27, RBMS3, MCAM, FBXW12, PLEKHN1, IL6, MTURN, HEPN1, MYOM1, GABRD, EXO1, RNF151, MFAP2, CDT1, KIF4A, ABHD11, NCAPG, CTXN1, EFEMP1, CATSPER4, KLHL13, CLEC5A, SPAG5, TMEM31, LYG1, DMBX1, SYPL2, KCNAB3, MAD2L1, AURKA, PEAR1, CAT, CPNE7, ARHGEF15, CST2, FAXDC2, HOXC12, H1-5, HMX2, ESCO2, TRARG1, KCNH2, PROK1, PIGR, HOXB13, NNAT, SPRY2, APOBEC3B, SLURP1, H2BC11, TAF7L, ADRA1A, AKR1C1, C7, IQGAP3, MYCT1, CLEC3B, CEBPA, LIPE, ANKRD62, HCN2, NEIL3, IGSF9, CXCL12, SCEL, MNX1, DIPK2B, AMOTL2, KIF18B, PRAME, CLRN1, SLC7A10, COL25A1, RNF157, TEK, PDE11A, BRINP1, WSCD1, TBX15, CRHBP, PLIN4, E2F7, B4GALNT4, CD93, NR3C2, CENPM, VGLL1, RSPH6A, RDH5, CENPK, SHE, AURKB, F13A1, CNIH2, LGALS12, ADAMTS5, AOC3, RIBC2, KLHL31, FZD4, CD36, PCLAF, EDN2, IGF1, ZIC1, TMEM252, LHCGR, BIRC5, SKA3, FLT1, FAM111B, NPIPB4, KIF4B, SERPINB7, PSORS1C1, PSRC1, RASIP1, GPR22, CCNB1, CDCA5, METTL24, IFI30, CFD

Column: pone.0201813.s003.xls-DEG896_common_1693TNBC_2399ERpo-symb
Genes (885): CCNA2, NDC80, MAST1, RAD54L, CKMT2, PCOLCE2, HSH2D, MEX3A, BMPER, SCN2B, CACNA2D1, TMEM190, ALDH1A2, KLHL4, ARHGAP11B, RRM2, KIF4B, TIMP4, NT5DC4, TNFRSF18, ZNF695, CCDC167, CKS2, DRC7, CASQ2, MYLK2, CENPA, HPSE2, COL11A1, AMH, ATAD3C, FAM111B, RECQL4, MYH1, MYBL1, PDE11A, H2BC11, TACC3, NKAIN4, NICOL1, ANKRD36B, GARIN1B, KIF20B, RUFY4, PALM, CD209, VWF, ITGA7, CEP55, COL14A1, PKMYT1, GIMAP6, STX11, FOXE3, HAGHL, SEMA3D, BIRC5, ESPL1, GCNT4, TP63, ITIH5, PTPRQ, LEP, PRRG3, PPP1R14B, SGO2, FIMP1, MIOX, HSPA12B, BOLL, SGO1, PRSS27, CCDC78, SAMD5, AQP1, METTL24, DAND5, CENPU, PTGER4, RGS5, RNF186, SYNE3, GNB3, VEGFD, CHL1, UCN2, FFAR4, SAA1, APLNR, ARMH1, CLDN9, CLEC18B, LRFN5, CCER2, PSRC1, P2RY12, PIGR, CATSPER3, KCNAB3, RFPL3, CD34, NR5A2, NAT16, CHRNA6, PI16, DOC2B, ITGB1BP2, MYCT1, LRP1, HMX2, ADIPOQ, MGLL, HEPN1, ZWINT, SAA2, CA4, PLAAT5, SLURP1, G0S2, KIF23, LRTM3, CSF3, DSPP, IL1R1, ANGPTL2, PPP2R2C, INSYN2B, DDX39A, GABRD, DNASE1L3, SELP, KISS1, DKK3, MMRN1, TPPP, GPR132, DTL, MATN2, CCDC166, CAMK2N2, LEPR, EPB42, DLGAP5, RPP21, OXTR, MCAM, TMTC1, TMPRSS11A, FAT4, CBLN1, MAN1A1, WDR97, ASPA, CACNA1E, H2AX, PCDHA9, KCNH2, RHPN1, MND1, ADCK5, NR4A3, H1-2, RELN, RNFT2, PAMR1, KLB, NPIPB15, LRRC3B, HOXC12, KIF20A, VGLL3, PENK, STAC3, CXCL12, KL, DHDH, KCNE1, NCAPH, SH3D19, PDK4, KLHL13, DEPDC1, LYG1, KIFC1, R3HDML, EME1, NLGN4X, SASS6, RSPH6A, PLEKHN1, INHBA, GINS2, PERM1, MTFR2, NPIPB3, KLK4, OIP5, EVPL, YJEFN3, MROH6, ALDH1L1, LMO1, SLC14A2, PLSCR4, SCN4A, ADGRF5, TLCD2, CHTF18, CD36, ADRA2A, LHFPL6, ANKRD36C, PILRB, MAOA, ABCA8, TNS1, FGF1, EDN2, HELLS, TONSL, ACO1, CLEC3B, SYNPO2, PSORS1C1, HBA1, MME, SYN2, BRIP1, ZCCHC24, ADGRD2, SLC19A3, NDN, VSIR, JAM2, ASPNAT, ENPP2, FRMD1, F8, CDC6, SHE, JAKMIP1, SLIT3, ABCB1, DGAT2, SULT1A3, RAD51, ASPM, GPRIN1, MEOX2, CAMK2A, AMZ1, CEBPA, CIDEA, VGLL1, EPAS1, CDC25C, TLX2, SPX, C14orf180, MUC5B, NMUR1, GPX3, IGF1, PRR35, KRTAP5-1, SLC52A1, SLC2A4, KIF18A, ARHGEF15, TRIP13, ANGPTL1, TIGD3, FAM110D, ANO6, KNL1, PGAP4, KRTAP5-2, ZIC1, FOSB, FAM180B, GNG13, CAV1, PELI2, SLC7A10, XRCC2, OR2B2, PAQR6, PYGL, OPRD1, PRRT4, DNA2, AVPR2, PLK1, ANGPTL7, E2F1, HAS3, THBD, DDR2, EBF2, MAD2L1, RIPPLY3, CDCA8, SMYD1, INMT, CDKN2A, MAP1LC3C, MMP11, F13A1, TNNI3, SERPINB7, NT5C1A, H3C12, NMNAT2, DEFB132, SVEP1, IGSF9, EFNA3, MAPK15, AK5, TNNT1, OGN, CDC20, PPP1R27, PAFAH1B3, THRSP, NPIPB4, CHRDL1, ZNF714, APOLD1, FZD4, SAPCD2, KY, ADCYAP1R1, PDE2A, TEK, PLIN1, H1-5, SHCBP1, LRRCC1, IGSF10, KIF18B, CENPF, SMIM23, SORBS1, GIMAP8, PATE2, GYG2, GAL3ST2, TEDDM1, PALMD, CEP295NL, RPA4, KLHL33, GLDN, CDKN3, GPAM, CKAP2L, CENPW, NUF2, COL17A1, SH3BGRL2, HSPB6, UBE2S, PAQR4, PFKFB3, TCF24, KCNA1, CACNA1B, TMEM145, AQP7, GHR, C1QTNF7, RASIP1, PARM1, POLQ, ANTXR2, SOCS3, PGM5, ZNF366, TMEM89, SULT4A1, AURKB, GRIN2D, FOLR2, STS, EPDR1, GALNT15, TEF, CNR1, ARTN, WDR62, CDCA5, PDE3B, ADGRD1, HTR1D, KNOP1, UBE2C, ARHGAP20, SLC4A1, ESM1, CNIH2, DIPK2B, FBN1, ABHD6, SPDYE2B, CX3CL1, CXCL2, LHCGR, ISG15, DQX1, ASIC3, SPOCD1, TMEM255A, TSACC, CLIC5, ROBO4, ADH1B, CTXN1, IGFBP6, DLC1, RXRG, SLC11A1, CLMP, SIM2, ADCY5, COMP, FMOD, E2F2, NME8, PIF1, PRAME, ST6GALNAC3, SLC35G5, HBB, CPA1, RNF113B, ABLIM3, ADRA1A, NGFR, EBF3, KCNIP2, XIRP1, RNF151, ABCA6, CCL11, CATSPER4, GIPC2, H2BC12, COL15A1, PDZD2, STMN1, PCLAF, MRGPRF, CST2, CPT1B, PITX1, HCN2, ADAMTS5, BHMT2, TENM3, TSPAN7, PROK1, GPD1, EBF1, SYCP2, DIAPH3, DYNLT2B, ANKRD22, PLPP3, GAD1, ULBP1, PLPPR4, SLC7A3, MELK, BTNL9, CCDC69, LDB2, CDK1, CLEC5A, PLPP4, C21orf58, CDH5, HOXC11, TPX2, ATP1A2, SLC22A12, BGN, H4C8, ACVR1C, ADAMTS1, CDC45, FABP4, AURKA, SACK1D, WSCD1, SPRY1, TSPAN16, SALL4, BUB1B, COL10A1, TBX15, BRCA2, BUB1, SOX17, SLC4A4, ANLN, AHNAK, LIFR, HCAR2, SPATC1, NPIPB11, C1QTNF9, TRHDE, CIP2A, SLC17A7, ABCA9, RNASE7, CD93, SMIM10L2A, CCDC150, DLGAP2, NWD2, CXCL10, PLIN4, CST1, KIF11, EDNRB, LRRC38, CDH13, MAB21L1, KLF15, FAM149A, MYOM1, SPACA4, IL22, PROKR1, TRDN, ALDH2, RHBG, MFAP2, NAALAD2, IBSP, ERVV-1, RUMY4, CFD, AKR1C3, ABCD2, KCNJ8, PIK3R2, H1-4, LRRN4CL, ABCA13, TRIM34, EIF4E3, TOP2A, ATOH8, ADGRA2, PREX2, DOCK11, GNG11, SCEL, GATA1, CLDN5, ORC6, OR6V1, TEDC2, GLP2R, PACSIN1, LYVE1, NNAT, KIF2C, CADM2, PCDH9, TMEM31, HHIPL2, FLNC, GABRG1, TGFBR2, CENPM, H1-6, TMEM270, MYOC, NPIPB8, DNAH14, MLXIPL, SYNPO, TMEM252, DPT, ANGPTL5, HMMR, SMC4, ABCB5, CALML6, B4GALNT3, TRIM46, SLC16A12, SLCO1C1, RHBDL1, JPT1, NMU, LDHD, ANO9, ACER2, KANK3, ZIC4, TRARG1, TMEM37, SCTR, RAD51AP1, DBNDD1, ECM2, CENPE, AKR1C1, H1-3, BICDL1, CAV2, DNASE1L2, CRHBP, FBXW12, PATE3, SYNGR3, CORO2B, IQGAP3, NGB, CCDC154, CCDC3, GPR137C, H4C11, CPED1, CPNE7, STARD8, SBK3, EZH2, APOBEC3B, TRPC6, NUSAP1, NPY2R, TNXB, EGR1, TMEM100, VSTM4, PIMREG, MAMDC2, CCNB1, FAM162B, PSORS1C2, PYCR1, CDCA3, CIDEC, TREX2, SCD, CEP152, CDCA2, IL33, KRTAP5-9, KIT, ANGPT1, H2BC5, GPRC5D, IL11, THBS4, AVPR1A, CD300LG, KLHL31, MKI67, CDO1, DLX4, MMRN2, MEDAG, MYRIP, SIK2, ABCG2, IL6, MMD, STEAP4, HJURP, CCDC137, IFI30, ANGPT4, H2AC13, XPNPEP2, CLPSL1, CCNB2, SUMO4, TLCD1, NEK2, TGFBR3, PPP1R16B, TNN, PLAC9, GPC2, SYNGR4, RBMS3, ABI3BP, DCN, POLE2, DMP1, KIFC2, CLRN1, SPTBN1, LAMA2, ALAS2, PRR22, RTBDN, EFEMP1, GPR146, NPR1, S1PR1, NR3C2, VIT, HLF, SLC16A7, KLF9, CHST7, OR2B6, B3GALT1, CDH15, TIE1, KDR, SPRY2, SEMA3G, SKA3, HOXB13, KREMEN2, IRS1, CLSPN, TNMD, ADRB2, TTK, GLYAT, SAXO5, COL25A1, C7, FBXO43, ASF1B, MTURN, TLR4, GPC3, TEKT5, SKA1, KIF15, AOC3, CDT1, CALHM5, POTEF, TROAP, ACADL, MEOX1, RMI2, DEPDC1B, ECRG4, HEPACAM, SBK1, ERG, KCTD12, CCNE2, CFAP144, SPC25, S100P, E2F7, RDH5, ATP2A1, FGL2, GINS4, FAXDC2, NCAPG, RETSAT, CCNP, AIFM3, TLX1, PBK, ABCC9, CIT, LVRN, LGALS12, TK1, NTMT2, GTSE1, TAF7L, PPARG, SCN4B, CAPS, SEMA5A, DMBX1, TLN2, ABHD11, LHFPL5, SEMA6D, GSTM5, FOXD4L1, H2BC26, THSD7B, LRRN3, MYOG, GPR22, AKAP12, SRPK3, TIMP3, FOXM1, PDE7B, PDGFD, AGR3, HBA2, TMEM132C, EPO, KIF26A, LIPE, SPAG5, PPFIA4, MNX1, ACACB, KIF4A, GINS1, PRSS37, CENPK, PEAR1, SHISA3, PLXNA4, UBE2T, FHL5, CCDC85A, COL24A1, GFUS, FLT1, ADGRL4, SLC24A2, ZNF124, PLSCR2, GPR19, KLF4, MORN3, CAT, FHL1, PRAC2, KIF14, LILRB5, PRKAR2B, BRINP1, EHD2, CLPS, CAVIN2, PRC1, DPP4, SYPL2, ACVRL1, CRIM1, FGF2, MMP1, PCSK1N, SCARA5, NEIL3, SAPCD1, ITM2A, HSPB7, LPL, AMOTL2, KIF26B, SRPX, ANKRD62, RIBC2, B4GALNT4, GNAI1, E2F8, MYBL2, ANKRD36, PRR11, CBX2, SH2D5, H3C4, CELSR3, ADAMTS14, ESCO2, KPNA7, GSN, PTTG1, AARD, LIME1, FOXH1, EXO1, AADACL3, COL6A6, CLDN19, PPP1R1A, RNF157, ATAD5

Column: pone.0201813.s004.xls-DEG797_only_1701TNBC_17584pc_IP-ensID
Caption: top 10 down-regulated genes: CES1, HSD17B13, PCK1, RBP4, AGTR1, CLSTN2, MASP1, ACSM5, PTGER3, SLC5A7 (**S4 Table**)  DEGs uniquely identified in TNBC.This file is a tab-delimited text file and contains 797 DEGs with FDR <0.05 and |logFC| > 1.5.(XLS)  Click here for additional data file
Genes (785): RASL11A, TEX55, DSG3, SYBU, CYP4B1, MT1A, GTSF1L, SLC1A7, GRK1, ATP4B, NHLH1, KLRG2, GYS2, LAT, FOXP3, KIF1A, ASCL5, CENPL, SYT9, ELANE, GSDMC, PSAPL1, MMP7, TAT, CYP8B1, HAS1, CLEC4C, CFHR4, AJAP1, NTSR1, HAPLN1, KLHDC7B, UROC1, KERA, FTCD, FAM216B, CRYBB2, OTC, PGLYRP4, CBS, S100A7A, NCCRP1, DNMT3B, TPO, MS4A1, ADAMTS18, KNTC1, SPAG6, GPD1L, CRLF1, RHOB, CLEC14A, KCNC2, RGS22, DCLK1, CMTM2, PNPLA2, ZYG11A, SI, SYCP2L, TAS2R40, COL22A1, HAUS7, AKR1C2, NASP, OPRK1, DUOXA2, GFRAL, ASB18, ANKRD34B, RAPGEF3, HASPIN, SLC39A4, NOTUM, TCN1, FCRL3, CSMD2, HBQ1, WDR87, CMA1, KLHL34, GFY, KCNMA1, GALR3, NKX2-1, MYH15, HSD17B13, RHAG, SHC4, KCNJ10, THSD4, HPDL, NOXO1, PNLIPRP1, SPEM2, GRM8, FBP2, SHOX, ELOA2, PLG, MEIKIN, SLC40A1, CES1, CAVIN4, ACP7, KPNA2, KCNG2, LAG3, SFTPB, KLHDC7A, LAMP3, RELT, BLK, CLEC18A, CST4, SH3GL3, RAB4B, CCKBR, PCDH19, GBX2, SHISAL2A, OTOG, ARRDC5, PLEKHG4B, MYBPHL, HSD11B1, SLCO1B1, TENM2, TRABD2B, HOXA11, ZPBP2, FGF5, SLC15A1, MAGEB1, KRT85, ZNF724, DRAXIN, VXN, PARP15, BLM, SLC7A2, SLN, NUP210, IL6ST, KRT72, FNDC9, EPYC, SLC7A11, STPG4, CHRNA10, KCNJ12, CCDC170, MAB21L4, SCUBE2, CTSV, DLX6, SPIB, NKX2-3, OR10AD1, CSRNP1, RHO, PANX2, C9orf153, SMC1B, BCL2A1, MYO3A, SLC7A4, PPEF1, RAX, SELENOP, FCRL5, GBP5, ZNF80, CCDC18, VEGFA, TIGIT, IL21R, TRIM10, NXNL1, ISL2, ADH1C, SGCG, MCOLN2, CLSTN2, ARRB1, MMS22L, PTPN7, C1QL4, H4C3, HDGFL1, CDCA7, ORC1, PGBD5, NPY1R, CLIC3, SNCG, ERMN, PDCD1, C8G, DTHD1, PFDN2, KRT81, KRT34, C12orf42, TERT, CHI3L1, OGDHL, GRIK3, PCDHGA1, NHLH2, LMAN1L, MAP4K1, CAB39L, BECN2, OMD, MCM4, FOXG1, NDNF, FCRL1, WT1, FCRL2, EPCAM, ONECUT2, PRELID3A, KLK1, ADAM8, LRRC70, TMSB15A, SIX3, MAGED4B, LTB, CPE, FEZ1, DACT2, SP140, SHISA6, OTOP1, H2BC13, ACOXL, ZC3H12D, DPP10, CT83, TESC, KHDC1, S100A1, POU4F1, CHRND, CNTN5, TMEM151A, PRICKLE2, CNN1, IL4I1, DDN, GAL, C11orf86, H2AC11, VSTM2B, GEN1, ZBP1, DES, CAMKV, SPARCL1, MROH7, GPR35, HGFAC, ACKR1, ITPR1, ODAPH, AGMO, UBXN10, KLF2, KIRREL3, KCNG3, LHX2, DRP2, KCNQ5, HSPA12A, SLC6A7, CD79A, ESR1, RAD54B, DNMT3L, SOCS2, GPHA2, CD80, FADS6, STRA6, EPGN, GASK1B, MYH6, NOVA1, SLC12A1, FANCD2OS, ALPK2, H1-1, IRGC, INA, EFNA2, ULBP2, OR13C3, CCN5, HMSD, DDIAS, SPATA18, RASD2, EIF4EBP1, MIXL1, EXTL1, TAGLN3, GABBR2, CX3CR1, PAPPA2, SMCO1, PNPLA3, GLDC, CCDC80, CXCR1, PLAAT1, CDC7, KRT83, FRY, GPR84, LMNB1, TRAF3IP3, ICOS, GABRA3, GOLGA6L9, ERBB4, ATP2B3, HELT, CPB1, MT1H, BMX, KCNJ4, MUC16, ERCC6L, RAET1L, ARSF, GNS, MIA, C4orf51, KCNA4, MT3, PSAT1, ZNF492, DLX5, FAM181A, AOX1, MUCL1, ANKRD29, CLDN14, SEC14L3, MYOCD, ELAVL4, FAM131C, C4BPA, HTRA4, CYP2W1, ERC2, DNAH12, PRG2, CCNE1, SLC12A3, ART3, CHODL, CILP, MASP1, SQLE, POU5F1, RAPSN, GZMB, HMCN2, CLNK, NAV3, DERL3, SCGB3A2, CCR7, SLC30A3, SPIC, TCHH, CHRNG, ACRV1, PTCHD4, RSPO4, MSH5, AVPR1B, KCND3, DBX2, ZFP57, SHD, TMEM158, BAIAP2L2, ZHX1-C8orf76, OR1F1, TAS2R39, RHOXF2, ADIRF, RLBP1, SEC14L4, HMGB3, CFAP47, KEL, LRP8, TFR2, TNFRSF13B, HRK, SACK1A, SLFNL1, GRIA1, APOC1, TSGA10IP, FBXW10, OLFM3, CCM2L, PATE4, S100A8, COL6A5, VGF, RIMS2, MFAP4, MYBPH, HOGA1, TCEAL7, MLC1, DBF4, TNFRSF9, BTG2, TMEM132A, IL12RB2, GRIA4, FOS, GABRA2, RXFP1, HORMAD1, SIRPG, F13B, WFIKKN2, PLAC8L1, ZIC5, CHEK1, SH2D2A, PTPRB, STK33, KBTBD12, SLC16A10, TAF1D, IFI6, ATAD2, ADAMTS15, FXYD7, ANO1, ELAVL2, TYMP, ALPP, CITED1, KRT9, SLC7A5, NXPH4, THRB, MKRN3, GOLGA6A, PIP, DOCK3, FANCD2, CHRNA1, ZNF423, TLX3, ERVV-2, SLC9C2, FUT7, C2CD4C, DMRT1, PBX4, FGF21, LIMD2, DMRTA2, HRG, SUCNR1, SYT14, CELF4, NOL4, IL17REL, C6orf52, MDGA2, SLCO5A1, LIN28B, RHBDL2, MAGEB4, GPER1, PLK4, NOP2, CCL20, ACKR3, TMEM92, CALCB, AIM2, GPR18, TRIM59, ACSL6, TRIML2, ADM2, CXCL14, OR2H2, CCL25, LAMA3, ZNF730, WNT16, SOX11, LCN1, TRPM8, BPIFB2, NPIPB9, VAX1, CUZD1, TLL1, ACOX2, ELAPOR2, KRT3, NKX6-1, NIBAN3, KCNV1, HLA-DOB, PGLYRP3, RBIS, SLC22A7, IFNL2, CD19, APOC2, NTN4, BIRC7, PPIAL4G, PGR, FAM241A, KLF1, ANKRD34C, RPL3L, HSPB8, ARL9, KRT73, F12, SMTNL1, SLC6A11, CCDC178, HMGA2, TP53AIP1, LMOD1, C3orf22, NEB, RAI2, PPP1R14C, KNG1, HGF, ERN2, ZFP36, PTGER3, COL4A6, TLR3, PNOC, TAFA3, CCR8, COL9A3, AADAC, IL26, CDC25A, CAPN14, PDX1, BPI, CALML5, CRHR1, CXorf65, ERAS, TRIM15, PNLDC1, OVOL3, ZBED2, DNAJC5B, MYL11, IL1RAPL2, SPEM1, SPDYE2, ADAMDEC1, A2ML1, TBR1, TDO2, TGFBR3L, LEMD1, GRPR, SCGB1D2, CCL17, AGTR1, GAS2L3, ACTN2, TTC24, CREB3L3, TRPM5, P2RX6, RGS20, UGT2B7, CARMIL2, NUAK1, DCAF4L1, SLC2A14, LTBP2, PDE1A, NPY5R, PGPEP1L, P2RX5, TMPRSS4, STIL, CTSE, HRC, DNAH8, DUSP1, TCF21, MYH11, GPR158, C19orf84, PCK1, MAS1L, RCOR2, CAGE1, CYP27C1, PARPBP, SCN7A, VSIG1, PLA2G2D, SCT, LIN7A, CPNE9, KCNG1, GJB3, OR52E6, ENPP7, C5orf46, NANOS2, CDHR1, C1orf115, ZNF280A, COL19A1, NTF3, CCDC185, ZNF707, SLC5A7, LTA, ARL14, E2F5, CD52, CYP4F22, RSPO2, IGFBP1, GLRA2, CTSG, CHD5, OR10A4, ACSM5, KIRREL2, RAD51AP2, MYO3B, DRD1, PEBP4, FAM47C, DLGAP3, KCNK12, EGF, BSND, ITGAX, CERS1, BARX1, OTX1, FOXD4L3, ALDH1A1, FOXQ1, DEFB136, CD22, CCL7, SCUBE3, APLP1, KRTAP16-1, DCDC2, ECE2, CA1, SPACDR, EDA2R, SCRG1, ZIM2, APOB, TAL1, STRA8, CFH, CNR2, RANBP17, MGARP, CPA3, LKAAEAR1, IGF2BP3, S100A9, DAZL, ERFE, PLAUR, C2CD4B, POP1, VPREB3, STC2, TNFRSF13C, EMCN, OTP, UPK1B, SELL, CCDC152, EGR3, DMGDH, SEMA6B, TBC1D26, SLC47A1, SLC30A10, PAX1, LRRC32, GRM6, TUBA4B, HEPACAM2, CENPI, NPW, TEX15, CXCL13, ANKRD30BL, CRABP1, MSLN, PNPLA1, KRT86, PTCRA, AMIGO2, TBC1D9, TUBB3, GPR171, TTLL8, GCGR, ARHGAP11A, SLC2A1, ENTHD1, FOXD1, HS3ST5, SLC12A2, DDX11, DSCC1, ABRACL, RBP4, RTKN2, DKK1, FABP2, FGF10, RASGRF1, NAP1L2, IFNG, SPDYE5, DLL3, MMP13, PAK5, CEP128, C4orf54, TICRR, DEUP1, TNNT2, AFP, CYBRD1, FSD1, ESAM, FBN3, TEX46, LIX1, NPHS1, SDS, SERPINB2, CRACD, PRDM13, MAGED4, ANKLE1, RGR, TFPI2, NKX2-5, FDCSP, KRT78, CAPN11, EN1, KCNK9, PCSK9

Column: pone.0201813.s004.xls-DEG797_only_1701TNBC_17584pc_IP-symb
Genes (785): TLX3, OR10A4, CAVIN4, HGFAC, CILP, CUZD1, MYO3B, ONECUT2, SFTPB, RGS20, DLGAP3, TICRR, SCUBE2, HTRA4, GPR158, RAPSN, BMX, TBR1, CTSG, KRTAP16-1, PLAAT1, NOP2, ELANE, HS3ST5, ERFE, CAPN14, GFY, RELT, POP1, TFR2, TBC1D26, SMTNL1, SHD, FAM181A, NTN4, HEPACAM2, PLAUR, TUBB3, FCRL3, KRT85, OTP, NKX6-1, KLHDC7B, SLC47A1, DKK1, ERN2, RAX, HASPIN, TRIM59, EGF, SLC40A1, DEUP1, PCDHGA1, RAET1L, HMGB3, RHO, RXFP1, ESAM, NPIPB9, ODAPH, ARHGAP11A, SYCP2L, HSPA12A, DMGDH, MS4A1, CCL17, ENTHD1, RCOR2, FBXW10, INA, SIRPG, CALML5, UROC1, DDN, ZNF730, SNCG, AKR1C2, KCNK9, ADAMTS15, PLG, EXTL1, CD79A, ALDH1A1, RASD2, ANKRD34C, BSND, KPNA2, SLC7A2, ZNF423, S100A9, KHDC1, LRRC70, MMS22L, C5orf46, CLSTN2, PTCRA, SP140, NUP210, APOC1, PPEF1, ADAM8, SOX11, KLF2, KCNG2, SELL, RBP4, PRICKLE2, ADH1C, BTG2, ASB18, KBTBD12, SUCNR1, VXN, RHBDL2, GOLGA6L9, COL6A5, RGS22, CLIC3, TAF1D, GRM6, SDS, ZIC5, EDA2R, GABRA3, P2RX6, TMEM132A, IL4I1, CFH, GCGR, NTSR1, SLC39A4, SPEM2, MUCL1, CITED1, DSCC1, PARPBP, SHISAL2A, MMP13, ZYG11A, OTC, MYH6, NASP, SLC6A7, CNR2, STIL, SEC14L3, CMA1, SEC14L4, CCL7, PGBD5, DBF4, ELAPOR2, NPY5R, SEMA6B, ATP2B3, HELT, RAPGEF3, TMEM92, TAL1, AOX1, MMP7, ADAMDEC1, CRHR1, ANKRD29, CAB39L, MAGED4, SI, PPP1R14C, ZPBP2, CLEC18A, DEFB136, KCNMA1, NANOS2, PNLDC1, HAS1, ERC2, RHAG, SACK1A, MAGED4B, NOXO1, NOVA1, GRK1, WNT16, SH2D2A, TUBA4B, TAT, HRK, CEP128, AGMO, CFHR4, FAM47C, FUT7, STRA6, GLRA2, RBIS, DLX6, AFP, WFIKKN2, HDGFL1, FAM241A, SHC4, PGLYRP3, S100A1, PTGER3, TCEAL7, CCDC178, IL1RAPL2, MYH11, ACOX2, C3orf22, FOXQ1, SHISA6, DNAH8, PDX1, GRIA4, LMAN1L, CAGE1, OTOP1, KRT81, CTSE, SLC7A11, DCAF4L1, S100A7A, RAD51AP2, STRA8, DCLK1, NPW, C9orf153, ATP4B, NAP1L2, NUAK1, LCN1, TDO2, ZNF492, SCGB3A2, DBX2, CDC7, CHRNG, CHODL, EMCN, CSMD2, VGF, KCNC2, DPP10, PNPLA2, OTX1, ZC3H12D, TTLL8, LRRC32, CALCB, DDIAS, CYP4F22, H2BC13, ERMN, KCNG3, SYT9, GASK1B, HSD11B1, HRG, RGR, HLA-DOB, TESC, P2RX5, NXPH4, ALPP, DLL3, OR13C3, OGDHL, SLC7A5, ESR1, FCRL5, KLHDC7A, CHRNA1, KIRREL2, PRDM13, GNS, CPA3, CTSV, PNPLA1, KCNG1, GFRAL, APOB, SPACDR, CHD5, SQLE, HRC, CCN5, MYBPHL, CCNE1, ART3, GABRA2, CSRNP1, CXCL14, E2F5, H1-1, ERBB4, SERPINB2, CCR7, RANBP17, GAL, DRP2, GSDMC, C4orf51, SLC12A2, TNFRSF9, MFAP4, TPO, RHOXF2, TRIM15, TAS2R39, DRD1, SMC1B, CD80, MAGEB1, RHOB, TRPM8, DTHD1, MYH15, APLP1, LIN28B, HMGA2, TRPM5, EPGN, CCDC170, FAM216B, IL26, SOCS2, HOGA1, RASL11A, TCN1, CYBRD1, TTC24, ELOA2, EFNA2, ORC1, TRIM10, RSPO4, H2AC11, FANCD2, SLC2A1, LAMA3, FGF10, ATAD2, SLCO5A1, SCT, PRELID3A, BLM, BIRC7, MT1A, GJB3, CCDC185, CCDC152, CXCL13, F13B, CD52, FRY, BARX1, FSD1, KCNK12, FOXP3, SLC5A7, KCNJ10, POU4F1, PSAPL1, ANO1, SPARCL1, CENPI, KRT9, SCN7A, AGTR1, MIA, SPIC, CLDN14, KCNQ5, PLK4, CAPN11, UGT2B7, PGPEP1L, LKAAEAR1, FOXD4L3, CXorf65, CYP2W1, TMEM151A, KIRREL3, ARSF, CCKBR, HSPB8, TBC1D9, DMRTA2, LAT, TNNT2, PIP, AIM2, CHRND, CCM2L, TYMP, KNG1, CHEK1, CD19, EPYC, TERT, NHLH1, RAD54B, FGF5, FABP2, GALR3, CPNE9, MAB21L4, DACT2, IL17REL, NDNF, CCL25, PATE4, DMRT1, PARP15, SLC30A10, OR2H2, CT83, KRT73, BPI, DERL3, TENM2, VAX1, ADAMTS18, RIMS2, TP53AIP1, PNLIPRP1, FTCD, PNOC, APOC2, SLC22A7, TLL1, SPATA18, SGCG, C11orf86, PSAT1, A2ML1, SLC16A10, ITGAX, FBN3, TMPRSS4, GLDC, POU5F1, CRLF1, CPB1, FOS, KCNJ12, ARRDC5, SPDYE5, CERS1, GPR35, C6orf52, CCDC18, MT3, KRT86, VSIG1, COL19A1, GEN1, DCDC2, ZNF280A, C19orf84, GAS2L3, TMSB15A, FOXD1, NKX2-5, MDGA2, SPEM1, NOTUM, TNFRSF13B, PAX1, TAS2R40, CARMIL2, COL9A3, GBX2, OLFM3, CYP27C1, PAPPA2, NPHS1, HBQ1, SPAG6, LMNB1, DNAH12, SLC30A3, DES, ACRV1, DNMT3L, EPCAM, MYL11, RAI2, TEX15, ITPR1, ERCC6L, CXCR1, ANKRD30BL, CES1, HPDL, NEB, MAP4K1, BPIFB2, MT-CO2, WDR87, LIN7A, ARL9, HORMAD1, SYT14, DAZL, RAB4B, IL12RB2, CD22, HMSD, SLC2A14, IFNL2, MAS1L, KLK1, NIBAN3, MYOCD, MYO3A, SLFNL1, ZNF80, CMTM2, UBXN10, BLK, HGF, C2CD4B, CDC25A, WT1, DSG3, EN1, DRAXIN, PRG2, TIGIT, ERAS, NPY1R, MSLN, PANX2, VEGFA, DUOXA2, SLC15A1, ACOXL, ACSL6, STK33, LTB, TAFA3, OPRK1, C1orf115, KRT72, CRABP1, ACKR3, ISL2, IRGC, CLNK, IFI6, ZNF707, CNTN5, SELENOP, EGR3, TRIML2, KLF1, CPE, IGF2BP3, PTCHD4, NCCRP1, AMIGO2, GPR171, GPD1L, VPREB3, NXNL1, TMEM158, KIF1A, ADM2, FCRL1, CCL20, ENPP7, SLC1A7, CA1, SYBU, GZMB, PGLYRP4, SLC12A1, SPIB, PNPLA3, SPDYE2, SCGB1D2, PCDH19, PGR, PTPN7, NKX2-3, LEMD1, ADIRF, PAK5, THSD4, C4BPA, MT1H, KERA, CNN1, ECE2, ULBP2, CAMKV, ARRB1, ZNF724, STC2, KNTC1, MUC16, MEIKIN, ACP7, PLAC8L1, ELAVL4, SLC7A4, PCSK9, ZFP36, SLCO1B1, KCND3, TLR3, CYP4B1, ZBP1, RLBP1, OR10AD1, RASGRF1, ALPK2, C12orf42, MAGEB4, FOXG1, ZFP57, EIF4EBP1, KLRG2, TCHH, CRACD, TCF21, CYP8B1, SLN, TAGLN3, LIMD2, NOL4, FCRL2, LTBP2, NHLH2, TSGA10IP, BECN2, FBP2, PDCD1, C1QL4, RPL3L, COL22A1, NAV3, TEX55, SLC12A3, GPER1, VSTM2B, PCK1, FNDC9, DNMT3B, ANKLE1, GRPR, MGARP, MCOLN2, KCNA4, CENPL, TGFBR3L, SLC9C2, OTOG, ACTN2, IL6ST, TRABD2B, NTF3, IGFBP1, MSH5, LRP8, AVPR1B, C8G, AADAC, FXYD7, C2CD4C, ZHX1-C8orf76, KEL, SCUBE3, CST4, KLHL34, UPK1B, KRT34, DNAJC5B, GRIK3, KCNJ4, HSD17B13, CELF4, OVOL3, CHI3L1, SLC6A11, CCDC80, SH3GL3, H4C3, KRT83, KRT78, OR52E6, KRT3, PTPRB, OMD, HMCN2, CX3CR1, ARL14, GABBR2, NKX2-1, ACKR1, GBP5, HOXA11, FANCD2OS, GTSF1L, FDCSP, IL21R, PPIAL4G, PDE1A, PLA2G2D, GYS2, LMOD1, RSPO2, CBS, ASCL5, F12, IFNG, RTKN2, CDHR1, S100A8, PLEKHG4B, PBX4, SHOX, FEZ1, GRIA1, OR1F1, GPR84, MASP1, ERVV-2, CRYBB2, HAUS7, FGF21, DDX11, LAMP3, CDCA7, MKRN3, ZIM2, FAM131C, ZBED2, CCR8, SMCO1, BAIAP2L2, DLX5, TEX46, FADS6, AJAP1, LIX1, MLC1, PEBP4, THRB, GPHA2, ACSM5, BCL2A1, MIXL1, CHRNA10, TNFRSF13C, KCNV1, SCRG1, ICOS, SIX3, GPR18, LAG3, MCM4, ANKRD34B, CLEC4C, COL4A6, GOLGA6A, CFAP47, TRAF3IP3, MROH7, CLEC14A, LHX2, ABRACL, MYBPH, CREB3L3, HAPLN1, PFDN2, DUSP1, STPG4, LTA, TFPI2, DOCK3, ELAVL2, GRM8
